Source: Rummagene, which extracts columns of genes from supplementary tables. Genes are given as human symbols even where the study used another organism, and not in the table's order.

Genes (5): CD24 MBTPS1 CD47 CX3CL1 PCSK7
Column: main.nxml-Table_1-Signal

Paper: PMC11954809
